Paper: PMC9493394
Gene lists read by software from the paper's tables and supplementary files (Rummagene). Names were converted to human gene symbols, whatever the organism studied; row order is not kept.

Column: mmc2.xlsx-Protein_Abundance-Gene_Name
Caption: Table S2List of protein abundance and RNA abundance of GABAA receptor interactors. Scores of protein abundance were retrieved from the ProteomicsDB database (https://www.proteomicsdb.org/). Protein comparison included data from HEK293 cells and human brain tissues. Scores of RNA abundance were retrieved from the Human Protein Atlas database (https://www.proteinatlas.org/). RNA comparison included data from HEK cells, SH-SY5Y cells and human brain tissues. Fpkm, fragments per kilobase of exon per million mapped fragments
Genes (149): SVIL SQSTM1 TIMM50 TUBA4A HSP90B1 FARSA SRP68 SLC25A10 CAND1 SMC4 TRIM21 EEF2 CCT5 TUBB2A DDX50 TUBB3 EIF3H PGM3 PCNA DNAJA2 C1orf35 XPNPEP3 TUBB4B PPP1R9B DDOST CLINT1 PSMC4 MYO5B ATP1A1 DFFB COPG2 PARP1 EXOSC3 ZNF207 RPL23A MYH9 SERPINH1 COPA SLC25A6 LIG3 RPL35 RBM14 SEC16A LIMCH1 KLHL22 LTN1 HACD3 PSMC5 GNAS RAI14 CAD RPL27A HSPA8 EMD AHNAK DNAJB11 USP9X KHSRP HSP90AA1 KIF2A RPN2 EPRS1 HSPA1L DOCK7 SLC25A5 MSH6 GNAI1 DDX23 YES1 MTDH LMNB1 SSR1 DNAJA1 LRCH2 TUBA1C HSP90AB1 RPN1 SART1 UBE3C PAWR HUWE1 CCT7 ATP2A2 RFC4 CSE1L SEL1L PCM1 RFC3 PSMC2 MPRIP PSMD2 OLA1 GSTP1 XPO1 AHSA1 FLOT1 HNRNPF TUBB6 CCT2 RFC1 PHB2 NUFIP2 CANX LIMA1 HSPA6 HAX1 TUBB SLC25A4 ATXN10 PRPF40A EIF6 VCP UNC45A SLC25A13 PRKDC YTHDF2 PCBP2 RCN2 LDHB SLC19A1 TRMT1L IMMT ATAD3A HSPA5 VIM UBR5 TUBB4A TUBB2B GCN1 MAGED2 ECD ERLIN2 MTREX DDA1 RPL19 SMC1A DPM1 P4HB PCBP1 GANAB SRRM1 LBR RPS27A UBA1 LGALS3BP MYO5C CALD1 UGGT1 DDB1

Column: mmc2.xlsx-RNA_abundance-Clustered_genes
Genes (164): ERLIN2 PPP1R9B IRS4 TUBA8 SLC25A1 SMC4 TUBA1A IARS1 SLC39A7 EMD PRPF40A MYL12B GCN1 PHB2 RPS27A UBB LDHB LBR TRMT1L DDOST CAD PARP1 MTPAP AHSA1 UBC LTN1 PSMC5 SEC16A PGM3 SLC25A10 USP9X RPN1 POLRMT PCBP1 RFC3 VIM FARSA NUFIP2 RPL23A DDX23 PSMC2 HSPA8 RPN2 RFC1 DNAJB11 COPA SQSTM1 PCM1 PAWR CSE1L RCN2 SRRM1 TUBB6 CLINT1 MSH6 UBR5 LMNB1 KLHL22 TUBB2B TUBA1C LRCH2 SRP68 CAND1 ECD GANAB SEL1L DDB1 HAX1 GABRA1 CCT2 PSMD2 CCT5 HSPA6 YTHDF2 RAI14 DDX50 DNAJA1 GNAI1 EXOSC3 TUBA4A ATXN10 TECR XPO1 YES1 UNC45A TIMM50 SLC25A13 HSP90AA1 ATP2A2 PCNA PRKDC DPM1 DNAJA2 P4HB MYH9 SMC1A RBM14 EEF2 GSTP1 ZNF207 YWHAQ SLC25A5 UBA1 SSR1 HSP90AB1 RPL35 MYO5C HUWE1 GABRG2 SLC25A3 CANX MPRIP HSPA5 DOCK7 KHSRP RPL27A HACD3 SVIL UQCRC2 VCP GABRB2 UGGT1 KIF2A LIMA1 OLA1 TUBB3 ATP1A1 COPG2 FLOT1 XPNPEP3 DNAJA3 PCBP2 EIF3H HNRNPF RPL19 MAGED2 IGLL5 EIF6 IMMT LIG3 HSPA1L TUBB2A SLC25A4 PSMC4 MTREX AHNAK C1QBP HSP90B1 SART1 LGALS3BP UBE3C ATAD3B TRIM21 NDUFA10 MYO5B LIMCH1 MTDH HSPD1 ATAD3A SERPINH1 CCT7 SLC25A6 RFC4 UBA52

Column: mmc4.xlsx-BP_table-Gene_symbol; mmc3.xlsx-Interactor_location-Gene_symbol
Caption: Table S4List of biological process for GABAA receptor interactors. Entry number for each protein was the same as in Table S1 for overlapping, WT α1-containing GABAA receptor only, or α1(A322D)-containing GABAA receptor only interactors. In the column of Function 2, further available information was provided. Moreover, biological process statistics were presented as well, summarizing number of interactors in each category
Genes (171): PCNA TUBB3 MYO5C POLRMT CCT5 OLA1 EIF3H VIM EIF6 MYL12B UBA1 EMD COPG2 TUBB6 CCT7 SLC25A4 DDB1 ATAD3A GABRG2 XPO1 PSMD2 GABRA1 COPA RPL35 EXOSC3 UBA52 YES1 CSE1L EEF2 GSTP1 LIMCH1 SLC25A3 RPN1 RFC1 LMNB1 HSP90B1 HSP90AA1 YWHAQ XPNPEP3 KLHL22 HSPA1L TUBB2B UQCRC2 MTREX TUBA1B TIMM50 NDUFA10 DNAJA3 ATP2A2 PGM3 SEL1L SRRM1 PPP1R9B KIF2A KHSRP CANX YTHDF2 RPS27A RPL19 CAD RFC3 SRP68 GNAS CCT2 MSH6 LGALS3BP SLC25A13 LBR GABRB2 RFC4 NUFIP2 UGGT1 HSP90AB1 ATXN10 UBC PSMC4 SSR1 TUBA1C RCN2 SLC25A1 IGLL5 ECD MYO5B LRCH2 TRIM21 HNRNPF TECR PARP1 SART1 PRKDC TUBB4B HSPA5 ATAD3B VCP SEC16A IMMT SVIL SMC1A ZNF207 MAGED2 CLINT1 FLOT1 TUBB2A AHNAK C1QBP TUBA4A DNAJB11 GNAI1 ERLIN2 HSPA1A PHB2 MYH9 RPN2 PCM1 USP9X C1orf35 HACD3 FARSA ATP1A1 SLC25A5 AHSA1 LIMA1 MTPAP IRS4 P4HB TRMT1L PSMC2 SERPINH1 SQSTM1 UBR5 TUBB UNC45A DDX50 PRPF40A IARS1 TUBA8 TUBA1A MTDH PAWR LTN1 HAX1 PCBP2 LDHB RPL27A DOCK7 EEF1A1 CAND1 SLC25A6 SLC25A10 RPL23A LIG3 UBE3C RBM14 DNAJA1 DDX23 SMC4 RAI14 UBB DNAJA2 HUWE1 GCN1 HSPD1 MPRIP PSMC5 PCBP1 GANAB DPM1 SLC39A7 HSPA6 HSPA8 DDOST

Column: mmc1.xlsx-Table_S1-Gene_symbol
Caption: Table S1List of proteins and their SILAC ratios from the quantitative proteomics experiments to identify GABAA receptor interactomes. Labeled with a unique entry number for each protein, first 54 proteins overlap within WT α1-containing GABAA receptor interactome and the α1(A322D)-containing GABAA receptor interactome. Number 55 to 125 are WT α1-containing GABAA receptor only interactors, whereas number 126 to 176 are α1(A322D)-containing GABAA receptor only interactors
Genes (688): IRS4 SRRT ILF2 ATXN10 PPP1R12A LRRFIP2 HSP90B1 SMC3 MYH3 GIPC1 LRCH2 DYNC1H1 ABCF1 DVL3 DNAJA3 LMNB1 SRSF6 EEF1D RPS4X DHX8 ALYREF SMC4 NDUFS3 U2AF1 XPNPEP3 HNRNPAB CCT8 DDX5 AHNAK CCT4 LDHB SLC25A5 NUP93 EXOSC7 PHGDH PRKCI MTREX UBB TJP1 MYO6 LMNA MARK2 PDCD6IP MRPL10 STRAP VDAC3 ATP2A2 DDX46 TP53 ATP5F1A DOCK6 GRWD1 ATXN2L RPL13 BOP1 TARDBP RPA1 DHX36 HNRNPF TEX10 PPP1CB ACTB P4HB RPL29 CAPZA1 GTPBP1 BRIX1 PHB1 UBA1 SVIL ACTR3 RPLP1 TRMT1L NOM1 EXOSC2 PGM3 DNM2 RBM25 MTPAP HNRNPR RPS6 SF3B3 CAPZB MYO5B YTHDF2 RPS23 NAP1L4 IGLL5 SLC25A4 MTHFD1 PABPC1L2A CORO1C C8orf33 EIF2AK2 HSP90AA1 CPSF6 H2AC11 GNA11 TRIM28 RPL3 PYCR2 UQCRC2 PABPC1 SMN1 MYO1D FASN ACTG1 XRN2 HNRNPUL1 XRCC6 SF3A1 RUVBL1 NKRF KIF23 RBM15 DHX9 LAS1L HNRNPA3 PABPC4 MAP7D1 RPS2 KIFC1 SNRPA1 LYN ANXA2 DNAJA1 EPPK1 STAU1 DNAJA2 VCP PSMC5 RPLP2 COIL KHSRP RPL18A SRSF1 MARK3 TAF15 PWP1 ATAD3A POTEF NUBP2 YWHAZ LZTS2 EIF2B3 CAND1 AP2A1 RPS5 HNRNPH1 RPL35 PDHB ACTR2 PURA TECR USP39 NAMPT MKI67 ARHGEF2 RPS24 PPP2R1A HNRNPA0 G3BP2 GNAS EXOSC3 RPS14 EBNA1BP2 UACA PCBP2 PFKP PPP2CB UBA52 GABRG2 H1-3 MATR3 DDB1 TRIM26 RPS8 DHX30 GABRB2 DDX20 MYO1B UBC IGF2BP1 PKM ATP1A1 TUBA4A GALK1 DIMT1 PHF6 H1-2 ATP6V1H GNL3 NDUFA10 SRP68 TUBB4B MYL6 RPL23A DDX24 FUS EIF4G1 PRPF31 MAGED2 SRSF7 RPL23 RBM39 SPTAN1 MCM5 YWHAE BUB3 LIMCH1 RPL28 SYNCRIP IMMT GANAB TOP1 HUWE1 WDR18 RPL30 ALDH1B1 DNM3 DPM1 UBE3C SEL1L GTPBP4 LARP7 AIFM1 DDX52 SLC25A10 NDUFS2 HADHB CAPZA2 DHX15 RPL13A DHX37 IK MCM3 TUBB2A G3BP1 FLNB HNRNPA2B1 EEF2 MYO5C CLPX MYO18A RACGAP1 FIP1L1 TUBB2B MYBBP1A KIF5B PNN CMAS CSNK1A1 VDAC1 TRIM56 LIMA1 RPL7 YES1 H1-4 EIF4A1 PSMC4 HAX1 RPS7 SRSF4 LTV1 RPL34 RFC4 YTHDC1 SLC25A13 H1-10 TIMM50 EIF2B4 RPL6 RPL27A DDX3X TOP2A NOP53 IFI16 RPL18 EIF3A POLR1G CSE1L EEF1G SERPINH1 UBR5 TCP1 DHRS7B MRTO4 SDHA TRIP13 GABRA1 USP9X HP1BP3 DNAJC21 TRMT10C DKC1 GRSF1 DDX31 RARS1 NPM1 RPL12 LYAR DRG1 SMC1A KHDRBS1 XPO1 HNRNPDL PEG10 SRPK1 CLTC PRPF40A MOV10 MYO1C FXR2 UTRN ZC3H18 SLC25A6 U2AF2 WDR5 RPN2 ILF3 OAT ACIN1 PELP1 HSPA6 FMR1 TRA2B DHX40 DDX41 PURB ACTBL2 PSMD3 PRPF19 MCM7 CEBPZ GNAI1 GRN CANX ARPC1B HNRNPK TUBA1B EMD DDX1 IGF2BP3 RPL11 TMOD2 RRP12 TBL2 MTDH EXOSC10 AASDHPPT NIFK TUBA1C DDOST SRSF9 BCLAF1 DSP RCC2 RPL5 NSUN2 NUMA1 VIM PRPF8 RPS3A RTRAF PCNA HNRNPD POTEE PSMD2 KIF2A UTP18 PNO1 GAPDH SERBP1 MIB1 DDX50 DNAJC9 MYO5A ACTR1A DHX57 RPL9 EIF6 IGHMBP2 TUBA1A RPL21 MYL12A HSPA1L SART1 MYL12B GEMIN8 MYH10 TUBB NAT10 HSPA5 TUFM GNL2 RRP1B XRCC1 TPM4 CTPS1 YTHDF1 HLA-C GNB2 JUP SFPQ GSN RPSA SNRNP200 PGAM5 EIF3H FXR1 HADHA PCBP1 HNRNPC HACD3 ZNF326 TUBG1 SRSF5 LBR TPM3 PHB2 RBMX IGF2BP2 ALDOA RPL7A CCT3 SENP3 SRSF2 TJP2 SEC16A DDX17 COPG2 DSG2 SRPK2 CAD THOC2 RPL14 ADRM1 FARSA RPS27A SQSTM1 GNAI3 HSPA1A RAD50 EFTUD2 GNAI2 MYH11 ACSL3 POP1 SPECC1L UNC45A SND1 HAT1 LUC7L3 HNRNPA1 PON2 NAP1L1 SNRPA PRPF6 PPP2CA CCT5 THRAP3 NONO DDX10 C1orf35 EIF3B EIF4A3 NDUFA9 POLDIP3 SNRNP70 DNAJB11 DDX6 LDHA LARP1 SNW1 RPN1 YBX1 SPECC1 FLOT2 TWF1 SSR1 RBM28 SRP72 PLRG1 GTF3C3 ABCD3 DDX3Y TUBA8 NEMF OLA1 TMOD3 PCM1 TUBB3 ZC3H11A USP10 PRRC2A DDX21 NUCLEOLIN SLC39A7 SLC25A11 NACA COPA CSDE1 SRSF12 GMPS AHSA1 TOM1L2 CCT7 MRPS9 PPP1R9B DDX54 ACSL4 HNRNPM CLINT1 ZNF207 LIG3 MAGED1 EPRS1 DLD STON2 CCT2 ACADM SCIN RPS3 ZFR EWSR1 LRCH3 TPM2 AP3D1 CLTA CEP170 ACTN1 YTHDC2 NPEPPS ARPC2 CDC5L ATAD3B RTCB HSP90AB1 NOL6 RNPS1 HACL2 STOML2 LTN1 ZC3HAV1 HNRNPL SLC25A1 DBN1 RPL8 CDK1 MAP2K3 IARS1 RSL1D1 MSH6 RPLP0 TUBB6 TOLLIP GNB1 ERLIN2 PJA2 RRBP1 ADAR PARP1 PPM1G MDH2 EIF3C RPS25 ACTC1 CKAP2 LMO7 PPP1CC MYH9 RPL15 RBM14 PFKL SRSF3 RPS9 ABCF2 RAI14 COPB2 FLNA TMPO CCT6A CHTOP NOP58 KPNB1 CPNE3 XRCC5 ELAVL1 RCN2 STRBP RPS13 TBC1D10B TSR1 RPL31 SF3B1 DDX18 MYH14 EEF1A1 HSPA8 MSH2 SFXN1 PRPS1 RPL10A ECD SPATS2 PAWR DVL2 KLHL22 SLC25A3 YBX3 SPATS2L CCDC137 ATP5F1C LGALS3BP MAP4K4 PPAN TRIP12 SRSF10 PRC1 PUF60 EXOSC6 ELOA DOCK7 ZC3H4 RRP15 AP2B1 GCN1 PRPF4 RPL19 NOP2 TOM1 GSTP1 TRIM21 NOP56 FTSJ3 TMOD1 SF3B2 TRA2A VDAC2 DDX23 MPRIP PRKDC PELO ANXA6 EXOSC9 LARP4 EIF5B RFC1 SRRM2 TCOF1 HSPD1 LUC7L2 RPL4 SRRM1 SMC2 PSMC2 STAU2 GEMIN4 FLOT1 CNP HNRNPU LRRC59 RFC3 ATP6V1A TPM1 PRRC2C KPNA2 RPL24 YWHAQ C1QBP ACTN4 CAPRIN1 POLRMT SPTBN1 PCMT1 EIF2S1 ZNF638 FLII HSPA9 UGGT1 ACTA1 PSMC1 MRPL28 PTBP1 TSLIG3A CUEDC1 NUFIP2 FBL
